Paper: PMC9631701 (part 2 of 2)
Source: Rummagene, which extracts columns of genes from supplementary tables. Genes are given as human symbols even where the study used another organism, and not in the table's order.

Column: advancesADV2021006654-suppl4.xlsx-PL6-Gene_refGene
Caption: Click here for additional data file
Genes (130): NALCN, MBD1, TCHH, OR10G3, MERTK, PDE1A, MEGF8, GCGR, LINGO1, PXYLP1, TRIM49C, DDX3X, PPP2R5C, CDC42EP4, TACR3, ADAM18, MYO15A, DGKB, SPATA3, GEMIN4, DST, SLC6A9, SLCO1B3, SATL1, ZBED4, SLC24A1, PCDHAC2, CFAP61, SGK1, CEACAM20, POLH, ZNF146, SPEN, ISLR2, FAS, BPNT1, SNX7, KCNJ6, SULF1, RBBP8NL, TRIM49, ZNF20, H2AC17, HCFC1, SORCS1, APOBR, DUOX2, ZNF324, ADGRG4, NCOA5, CCND3, SULT1B1, C10orf90, CTSZ, GRK7, CIMIP5, CPQ, H2AC7, MDN1, TNNT2, SERPINB8, GLUL, PCDHB15, NUP188, USP19, KANK4, STAT3, FLOT2, PCDHA12, WDR59, LAMA1, ZBTB25, GPRASP1, SCUBE1, LPA, THBS3, CILK1, DNAAF1, SLCO2B1, GPD2, SNX25, FOXE1, KLF2, VWDE, RUSC2, MUC3A, NAV3, USP42, ST6GALNAC6, AKAP6, ADGRB3, SLAMF6, BRD10, PCDH17, CRTAC1, KLHL1, HCN1, CUL7, MAGEC1, PIK3C2G, RYR2, HTR3E, FAM53A, SULT1C4, ZNF714, FGF4, ENPP2, ANKFN1, MUC12, COL11A1, EGR1, CFAP46, CD70, TBL1XR1, AASDH, LARS2, PLXNA2, USH2A, MAP1A, TREML2, FOLH1, SASH1, CEP104, DNAI2, HSD11B1L, KCNMA1, PDZD7, RNF133, ZNF510, FBXO33

Column: advancesADV2021006654-suppl4.xlsx-PL7-Gene_refGene
Caption: Click here for additional data file
Genes (26): RAB1B, UNC13D, TRIM24, BTAF1, NSUN7, ZBTB40, CARMIL3, LRP1, HSD11B1L, SLC3A2, BCL6, SPTBN5, VWA8, DUSP8, ZNF124, NACAD, SVIL, PTBP3, NUP133, LBX2, RBM25, TNIK, PCGF5, ELP4, SLIT3, RNMT

Column: advancesADV2021006654-suppl4.xlsx-PL8-Gene_refGene
Caption: Click here for additional data file
Genes (129): D2HGDH, CRACD, INPPL1, CAND2, ZFP64, NOTCH3, EHBP1L1, SH2D4B, ELP4, PHLPP1, TBC1D25, LMAN2, GSE1, ZBTB7C, KLHL29, TMCC2, ANO6, CELSR1, PLCH2, ATG16L2, KRT72, C10orf71, RFX1, TSC2, GPC4, KCNQ3, ZMIZ2, AMBRA1, CNTROB, ABCG1, CLUH, SOHLH1, CEP131, KIF1A, DENND6B, HSPG2, HIRA, DCHS1, PKMYT1, TAGLN, KRT8, ICAM1, PRUNE2, LAMA5, ZFP92, MAPK4, INVS, ILF3, DISC1, NOTUM, TCOF1, NACAD, CFAP44, SGSH, ZNF185, UQCC3, ZNF865, LMNA, NALF2, CACNA1G, LCOR, SIAH3, ADAM19, MAST1, NDST2, SLC45A1, A1BG, ZNF280C, BCOR, HS3ST2, KMT2D, ITGA11, TLN1, KLHL25, TCEAL6, SLC25A29, TMEM161A, GPR37L1, TECPR1, SYNE3, DNAAF8, REXO1, ABAT, TUBGCP6, REM1, HDAC4, DVL2, TJP2, APCDD1L, LMTK3, LNX1, CACNA1F, ADCY7, TPTE2, GPAA1, NOXA1, ATG2A, MUC5B, KRT78, TECTA, KCND3, GPRIN3, APBA2, ATRX, TTC39A, BIN1, CRYBA2, C16orf89, TRABD2A, ACE, RNF43, DNAH3, AICDA, BRF1, SLC4A5, PCDHGA4, KLHL26, RBM28, TRPM4, PODNL1, ZNF469, ENGASE, RIPOR2, DMRTA1, SNED1, ABCA7, ANKRD65, SIGLEC10, DGKZ

Column: advancesADV2021006654-suppl4.xlsx-PL9-Gene_refGene
Caption: Click here for additional data file
Genes (68): BSPRY, KRAS, SDS, GALK1, ELAVL1, LAMA1, VRK2, WNT7A, DCAF5, MTDH, CD83, ARHGEF40, MTA1, TMPRSS3, SGK1, TTC29, DMRTA1, CYB5R4, F11, TFRC, PTGR1, HPS3, CFH, KRTCAP2, HAAO, MUC1, DNHD1, DRC5, PAX5, DOCK2, PTPRU, ARHGEF3, FNTA, RBAK-RBAKDN, OTOG, TSTD2, DUSP2, OPRD1, CASKIN2, TTN, FLG2, NSD1, LMTK3, TMSB4X, VCL, SLAIN1, TINAG, INKA2, HDAC5, DPPA2, PTPRF, SCN8A, KMT2C, GRAMD1A, FGF16, BRAF, ZNF865, FBXL5, PLPPR4, GBE1, FERMT3, CLIC5, OR4C46, ZNF467, COL9A2, CREB3L3, DBI, SNCAIP

Column: advancesADV2021006654-suppl4.xlsx-PL10-Gene_refGene
Caption: Click here for additional data file
Genes (132): SLC26A5, OMG, SRM, FAT4, KPNA5, C20orf202, TMC8, H3C11, KMT2D, TGFBI, DOCK11, B2M, COBLL1, GPR85, PIM2, DOCK2, RAB40A, PRORP, SHC3, DNAH5, PIM1, CHST2, OR8H2, POU2AF1, ID2, MAP3K15, TJP1, HS3ST3A1, E4F1, LYZL1, NSUN6, PSTPIP1, EPHA3, ILKAP, SORL1, TMEM121B, CTCF, TNIP3, GTF2A1, RORC, EHD1, UBALD2, PCLO, OBSCN, ANKRD11, PTBP3, DHCR7, GM2A, RBSN, EBF3, OR4S1, CRYGN, DIAPH2, OR5P3, KIF26B, H4C6, CSPG4, SBSN, H4C2, PTPRG, RMDN1, SOX8, FZD5, BRIP1, ARHGAP25, KCNB2, KRT3, PTK6, COL20A1, KCNMA1, PORCN, CDH20, NAA16, CRYBG3, ADAT2, ACSM4, SORCS2, ART1, ACIN1, TMEM196, DNAH11, TRIM42, EBP, WAC, FBXW7, BANP, PDE3A, VEGFC, BCL7A, DHRS13, ZSWIM5, FADD, NOL9, H1-4, RAB18, PMEPA1, CFDP1, C11orf24, PHKG2, ARHGEF2, ZNF521, MFHAS1, CDC50A, NHEJ1, DBT, C11orf42, FAM47B, KIAA1549, KIF13B, COL9A2, TMEM165, TNS1, ABHD16B, FRYL, ADD2, CRNKL1, RMP64, NDUFA10, TIAM1, TCOF1, MROH2B, GTF3C1, LRRC10B, IGLL5, PLCG2, CFAP90, MYO10, KIF1A, EOGT, PCDHGA2, ADAMTS2, FOXC1

Column: advancesADV2021006654-suppl4.xlsx-PL11-Gene_refGene
Caption: Click here for additional data file
Genes (84): BRCA2, TP53, GADL1, DPPA2, CTH, PRR35, NLRX1, GRID2, SLC12A6, RAB40A, SYNE1, DPP6, AMER3, VPS13D, TTN, APMAP, AFG2A, BRAF, GALR1, FOXG1, CCDC73, PPP4R4, RET, FRMD1, ABCA3, WNK2, CYP2S1, WWC2, LMTK1, FN1, DGKI, SVIL, CSMD3, ADGRL3, MUC16, TCL1A, CARM1, G6PC2, SUFU, ADCY2, PCBP3, PTPN3, MAP1B, SHOC1, RAB10, OGFOD3, ANKS3, TET1, PLA2G4A, PUF60, AKAP11, GRB14, LIN37, PLCG1, THAP6, CLMN, PTPN13, SP8, MYCN, PLXDC2, CASQ2, H1-5, SI, LEO1, DNAAF9, PCDH10, KLHL3, KIF13B, RTP5, NDST4, IL22RA1, KRTAP10-1, GPBAR1, MYO10, IGLL5, MASTL, TMC2, RASA2, PRR23A, FRAS1, MINPP1, BCL7A, ALDH1A3, PDE4D

Column: advancesADV2021006654-suppl4.xlsx-PL13P-Gene_refGene
Caption: Click here for additional data file
Genes (64): SH3TC2, FIGNL1, POTEM, UNCX, TACR3, TEAD4, OR8K1, CCDC59, EPHA3, MYPOP, ZMYM3, PCDHB3, PDGFRA, RIMS1, PLS3, WDFY3, GRM1, C7, CBFA2T3, TEKTL1, GABRA3, ADGRG7, FREM2, INSYN2B, ZFHX2, NRP1, ZNF596, ILRUN, PDZD2, TMCO5A, PCDHAC2, SRCIN1, FRMD3, KIAA0825, SCN9A, UNC80, NFE2L3, ESPN, RP1, RPE65, GHR, ZNF316, SLC4A4, LYZL4, AADAT, LRTM1, FRMPD4, BRWD3, SRSF1, DRG2, OR51B6, IFT74, PES1, BAZ1B, CACNA1E, DYNC1I1, ATP13A4, DACH2, SEC62, PAX1, MEIKIN, ATP2B3, TET2, SCIN

Column: advancesADV2021006654-suppl4.xlsx-PL13R-Gene_refGene
Caption: Click here for additional data file
Genes (66): UNC80, BRWD3, AQP6, MEIKIN, IPO8, BAZ1B, PES1, EPHA3, SLC4A4, ADGRG7, TACR3, PCDHB3, C7, ZNF596, FRY, ZMYM3, UNCX, PAX1, DACH2, GNL2, ZNF316, ILRUN, ESPN, FIGNL1, LYZL4, RIMS1, LRIT1, IL21R, SCIN, KIAA0825, TEAD4, FRMD3, SH3TC2, LRTM1, OR51B6, AADAT, CACNA1E, GHR, AKAP6, FREM2, IFT74, CBFA2T3, ATP2B3, NFE2L3, DRG2, OR8K1, TMCO5A, TEKTL1, NRP1, PCDHAC2, SRR, WDFY3, CCDC59, SRSF1, RP1, PLS3, PDGFRA, DYNC1I1, POTEM, ATP13A4, RPE65, PDZD2, GRM1, SCN9A, FRMPD4, SEC62

Column: advancesADV2021006654-suppl4.xlsx-PL14-Gene_refGene
Caption: Click here for additional data file
Genes (7): MAP6, ZNF814, MUC12, DNAH17, SYNGR3, FCGBP, CRYBG2

Column: advancesADV2021006654-suppl4.xlsx-PL15S-Gene_refGene
Caption: Click here for additional data file
Genes (14): NOL10, FBXW4, TBCEL, KRTAP10-12, CC2D1B, BMP2K, RALGAPA2, POLR3A, CD109, NUP210, G2E3, SV2C, MADCAM1, TRH

Column: advancesADV2021006654-suppl4.xlsx-PL15L-Gene_refGene
Caption: Click here for additional data file
Genes (47): ADCY6, CABIN1, TPR, FUCA1, ABL1, CENPI, ARHGAP12, PRKCA, CNTN5, GSS, HECW2, CYP2E1, ASCC3, NDUFAF4, PMEL, SPN, BNIP1, NCAPG, MUC12, HNF1B, HGSNAT, ERCC6L2, CEP192, LRRC7, CNKSR2, CD46, CCDC171, ABLIM1, WDR11, ABCC1, DPH6, CUBN, KNTC1, TPD52L1, DNAJC2, RAB34, TLE6, SECISBP2L, CNGB3, SNAPC2, RPL4, ARID5A, TRAPPC6B, MED12L, FAAP100, BCAP31, ATP2B4

Column: advancesADV2021006654-suppl4.xlsx-PL16-Gene_refGene
Caption: Click here for additional data file
Genes (17): CYP4F2, LCE1F, MAGEA3, CEBPA, CYP2B6, PDE4DIP, RBMX, SULT1A1, CASP5, HAVCR1, NKX2-1, FANCD2, KRTAP5-5, NCOR1, TFAM, MSH3, FCGR3A

Column: advancesADV2021006654-suppl4.xlsx-PL17-Gene_refGene
Caption: Click here for additional data file
Genes (835): NBR1, ATRNL1, NISCH, ZFYVE26, THOC2, FGA, TTN, PRSS55, SPTA1, UNC13A, TGM3, ZC2HC1B, HTR1E, HERC1, SLCO4C1, GBP3, AZIN1, TICRR, ZWILCH, TBXAS1, SHOC1, EEF2, CPNE3, USH2A, SMCHD1, ZNF721, SARAF, ROCK1, PRRC2C, RHOBTB3, RESF1, UBE3B, ALDOA, ASPM, CDH6, GYS2, SMC6, PRICKLE3, ABCC8, ABCB7, ST6GALNAC3, PDGFRA, TMPRSS11F, OGT, CREBBP, CDKN2AIP, NAT8, POLE2, ZNF226, SGMS2, HTR4, SETX, PDLIM4, STAP2, PPP3R1, RNF40, RAB31, ATP1B1, PPM1G, CNNM2, SLC16A13, NSMAF, PANK2, NUP153, MUC17, TNFAIP6, PNLIP, PIWIL4, SC5D, ZNF366, RASGRF1, CIMIP2B, CTNNB1, CYFIP1, MED12, GABRA1, ZNF45, LUC7L3, CNTLN, GIN1, TBC1D31, KCNJ11, CS, BNC1, HECW1, CYB5R4, CALHM2, ITPK1, NAAA, ABCB10, CCDC42, ANXA3, ALG8, GREB1, KLF5, PCDH11X, TENT4B, WNK3, MAP3K19, USP26, FKBP9, CACNA1D, ABCB1, FGR, HERPUD1, AFM, LAMA3, DRC10, RAB3GAP1, SUPT7L, DSG3, DDHD1, ANK3, OSBP, UNC79, ELAPOR2, ZNF268, USP15, TASOR2, ADGRB3, MDN1, STARD5, ZNF404, KDF1, NPHP1, ZNF212, GIT2, ZBTB38, MCF2, CUL4A, ALDH1A2, ZER1, PI4KB, ZNF251, F7, RSF1, ANLN, DSPP, ADAMTS2, PHF8, TROAP, CD44, NR4A3, BORA, ZNF556, RYR3, OR10Q1, ATP7B, PLCB4, TBC1D30, CALCRL, PIWIL1, MLF1, USP19, EIF3B, SIRT5, ACBD6, BRWD3, CRNKL1, PHEX, COL4A4, TAF7L, NPRL2, NELL2, PPP2R5B, LILRB3, NLRP13, PAGE1, GOLGA5, SLMAP, FASTKD2, COQ3, ANAPC1, DPYSL2, CCDC91, RAPGEF3, NIN, COL12A1, NEK4, INTS13, CNGA3, MUC2, SLITRK4, CCSER2, B4GALT2, IDH3A, ZC3HAV1, ATOSA, AKAP5, CACNA1F, PPP2R1A, MTR, KMT2D, ZNF230, UGT1A10, ZNF91, VPS13D, CIT, HK1, PUS7L, PTPRM, KIAA0586, WDR64, COPS4, STAT1, ZNF519, TBCC, ENTPD5, ACAD11, TSLIG3A, MTERF4, PECR, LDLR, TRMT1L, AHNAK2, ICOSLG, TRIM13, ZNF112, OXA1L, FGFR3, AGBL2, LPO, ACVR1, GTF3C2, PRR16, MAD2L1BP, CDH9, TASOR, CAPN6, COBLL1, OR8H2, ATP10D, CCDC83, RIC8B, OPTN, GNL3, YES1, SULF1, LAMA2, TIAM2, FAM9A, HHLA2, CCDC80, GCLM, TSHR, TPR, VWA3A, TAB2, ISCU, CHD1, EREG, MEGF9, SF3B1, CUX1, NFATC2, NLRP11, DHTKD1, PRDM4, STK38L, FLG, ZNF549, ANO3, METTL13, GORAB, ZNF432, EGFR, ITGA10, ARRDC3, RAC1, AADACL2, MROH2A, ZNF281, OR2T4, C1QBP, DNAJC5B, ANKRD42, METTL4, LRP2, HOXC10, ZNF518B, OR6S1, KNSTRN, LRP5, VPS37A, KLC1, CCDC180, TOP3B, FECH, USP48, ZNF382, TDRD7, MYOF, STXBP5L, NFAT5, ANK1, NAALADL2, CNOT12, RIDA, CEP85, TENM1, GJC1, MSL2, CD163L1, COL6A1, GALNT15, RAPGEFL1, ALOX5, GNB1, TP53INP1, LMBR1, GTF2IRD1, FGGY, PIGS, PRPF39, CADPS2, TAOK2, TEKT2, ROBO1, SLC38A5, HMCN1, TATDN2, LRRC36, GARNL3, RFC5, NXPE1, CFAP44, PSMD12, MYO10, NONO, POLR1D, PPP1R3A, SIDT2, PCDHB3, MECP2, CCDC127, KIAA0825, MAP2K3, IREB2, CRMP1, THSD7A, SPOCK1, UTRN, CHD1L, PELI1, A2M, KCNAB1, CSMD1, FNDC1, USP54, TJP2, GREB1L, BORCS5, KLHL29, DICER1, CAPN2, SLC3A1, AUTS2, HBP1, SLC2A14, POGK, KCNU1, RIMS2, MTREX, C1orf115, ZBTB21, RAD50, ALS2, ZEB2, PASK, EXOC6B, KIF15, SCN5A, GALC, TENM3, CR1, PDE11A, FDCSP, RBFOX1, COQ7, MED14, SLC9A7, HKDC1, APOB, BAIAP3, PRLR, LCLAT1, COPS6, TLR8, ATG9A, SUPT6H, SAP30BP, TGS1, ARHGAP10, MKI67, PLD3, FLII, FANCE, CPO, PDS5A, TLR6, TRO, PHTF2, OR52I2, CIDEA, ANKRD17, PDE6C, RPTOR, SESTD1, ZNF490, FAM135B, TDRD1, PGM2, KIF2A, RASA1, POLH, VWDE, DST, DNAAF4, TBK1, EP300, FERRY3, CNDP1, MACC1, WDFY3, RTTN, JKAMP, SFXN3, VPS13B, SFI1, EIF1AX, JARID2, TRIM22, CERK, AKAP11, IFT56, NUP188, MED12L, KRT20, UBAP1, CEP120, EZH2, BRCA1, MAP9, AHI1, OR52N5, LONRF2, DOCK3, ITFG1, SVIL, LRP1B, SRP54, INSR, VPS35L, MTFR2, IFNGR2, DSC3, INPP4A, TSPYL2, CCDC47, ZNHIT3, SNX1, RB1, IFT38, IVL, PPIG, EPB41L4A, CMYA5, TRIT1, USP36, MED18, MRGPRX1, GNG12, KMT2C, PGBD2, NDUFS5, ACE2, SLTM, FBXO42, ITGA8, RAB11FIP4, DHRS7B, ZAR1L, SNRK, TP53BP1, GNPAT, KCNH8, UNC93A, PPM1B, PTPRJ, BIRC3, STUM, ARHGAP23, PLCD4, RALGAPA2, ERC2, PRUNE2, DHX36, SDK2, HSD3B1, RELN, NUMB, ACTN4, TOPAZ1, TULP4, ZNF221, ANKRA2, TMEM62, ITGAM, ARHGEF3, FLNB, CDK12, DCTN5, GAN, FKBP5, FOXN2, PAGE2B, FLT4, SYNE2, RAB44, ZNF19, DPYD, PTDSS1, DYSF, ZNF513, CACNA1A, ULK2, DNAH17, NDST3, ZNF611, UHMK1, GCKR, STARD9, PHF19, PIWIL2, TEAD1, SPTY2D1, TIGD6, FOXP1, TESK1, GBE1, MYH3, DNASE1L3, SCAF4, GEN1, TRPC4, ERMP1, XIRP2, ZNF823, MGAM, RUNX2, ZNF777, DOCK11, BAZ2A, DNAJC2, PLP1, SLC1A3, ZNF239, BDP1, ATP8B4, MED24, AMPH, COL14A1, ELF4, HMGB4, RHOT1, GPR50, KPNA6, CNTNAP5, SAFB2, ROS1, CRLF3, FER1L5, RAD18, PCDHA2, EBF1, CDK19, CSNK2A1, MYO1B, CCNI, MED13L, ZNF711, BOD1L1, EFHC1, ANK2, GCNT2, OR10K2, ATG2A, NLRP12, PLCG1, EPHB4, QSER1, ZNF470, SIPA1L2, ZHX2, TDP1, FCRL5, GSPT1, CPLANE1, IGFN1, SEPHS1, ATXN2, PREX2, ABHD2, FERD3L, ZNF674, CUL2, HEPHL1, DNAJC6, STX2, XPO5, MYLK4, RNF34, NAV3, KRT72, TBC1D22A, CNPPD1, UNC13C, TOPBP1, OMD, MAGI3, TUBD1, HOOK1, GABRD, UNK, PKN2, OR51I1, PNISR, VCAN, LRTM3, STARD3, ADRA1B, CEP97, ANKEF1, SRBD1, C2CD3, IQGAP2, SDK1, RIPOR3, SON, PPP1R12B, HPS5, THUMPD3, GJB4, HJURP, STRC, CASD1, MAPK10, CLTC, ARFGEF3, NUP98, WASF2, NUFIP2, THBS1, PITRM1, RAB11FIP1, POLE, CCT6B, MEGF8, CD163, PITPNC1, ANO6, PLS3, CAPZA1, SLC12A2, MUC16, FAM120C, PFDN2, ZNF534, C12orf56, CR1L, NPC1, LIG1, DRC8, EIF4G3, DOCK10, ALG13, DHDDS, DEPDC1B, PSG6, SRRM2, KDM3B, GCM2, SLF2, ARID4B, MCC, FAM111A, KCNB2, RBPMS, NIPSNAP3B, CHD6, PKHD1L1, ADAR, ARMC3, RDX, TTLL10, TTLL7, IVD, DCAF8L2, SPTBN2, STAT5B, TBC1D12, COPA, ARID5B, MCOLN3, RSPH3, PUS10, PHACTR1, BCKDHA, HTR3A, MRPL27, PEX1, PAPPA, FLG2, KLB, KLK8, AGO3, NR1D2, FAT4, CNTN6, NIPBL, ZNF264, ZNF573, EFCAB11, NSD1, JAK1, WDR87, IL27RA, SMCO2, N4BP1, SEC11A, UBR4, RASAL2, RSRC1, PIGW, TNFRSF10A, STK16, FAM153A, AFG1L, ULK4, PLEKHA5, ANKRD31, AKAP13, THBS4, TTLL4, HECTD1, SCN11A, VPS53, NLRX1, KIF27, FNDC8, LMO7, LINGO2, TET1, CAMSAP2, FBXW10B, FCRL1, KCNJ6, DCLK1, PROM1, GPC4, MAST4, OTOGL, HDAC1, SETD9, OR51F1, TIAM1, TSSK2, LGALS3, CAPRIN2, PRDM8, RRAGB, CCDC43, SHKBP1, EXPH5, CSRNP3, C17orf67, FRYL, EPHB1, ARHGEF17, ARHGAP31, TSEN2, WDR5B, RPA4, KALRN, SAXO6, ITPA, E2F2, GPR157, RBM25, CST9, UNC13B, NCOA6, RRAGD, CAMK4, FSIP2, DNAH2, SCN8A, ZFYVE1, EPB41L3, MACF1, SATB1, ZNF70, XAB2, BCAP29, ODF2, CTSZ, RP2, RARRES1, KIF3B, ACO1, ATG2B, CNTN1, NAA60, KRABD2, MPP2, KDELR2, PCDHA5, COL17A1, KIF5B, FRMPD3, PRMT8, CFAP69, PBX1, ZIM2, DENND4C, ZC3H18, RNF133, AK9, RTKN2, SSX2IP, ZBTB24, TPX2, CLMN, XRN2, ZNF462

Column: advancesADV2021006654-suppl4.xlsx-PL18-Gene_refGene
Caption: Click here for additional data file
Genes (64): PLXNC1, SLC6A9, ZNF136, TREML2, KRTAP9-1, KRTAP10-10, NFKBIZ, MAP3K10, NCOR2, KRTAP5-5, ZNF768, PCDH19, SYNE1, PDIK1L, DLG1, PAMR1, GALNT5, ZNF791, KMT2C, S1PR3, ZNF106, RPGR, CHKA, BRWD3, BDP1, TDRKH, SORT1, KCNC3, FAM47A, MESP1, GRWD1, PAK2, SF3B3, NLRP9, MYMK, ASCC2, SOCS1, TAS2R19, MUC7, CREBBP, PLD2, AMOTL2, KLHL1, EP400, HAVCR1, FKBP3, LLGL2, PALM2AKAP2, CPSF1, MNT, MUC3A, SRRM1, RP1L1, MAML3, PRUNE2, CCDC40, NUDT11, POU4F1, NRIP3, HTT, HDGFL2, DYSF, LYZL2, EIF2AK4

Column: advancesADV2021006654-suppl4.xlsx-PL19-Gene_refGene
Caption: Click here for additional data file
Genes (50): SETD2, HELB, ZNF280A, MACC1, MUC6, MC1R, IRS4, UTRN, FCGBP, MINK1, OR1C1, CLASRP, TRPV4, RRP7A, GEMIN4, CERS5, LRRC3, ALDH1L1, GMNN, SCRIB, PIM1, FYCO1, KMT2A, APOC4, PCNX3, ZNF280D, JUNB, MALRD1, CHTF18, PKN2, NPHS1, EXTL1, DHX29, LMTK2, HOXB3, ZNF839, RNF121, KIF20B, IL2RG, KLF2, LYSMD4, WWP1, LRTM3, TMEM231, MMP25, GPR22, HGFAC, MATN2, KRT19, QRICH2

Column: advancesADV2021006654-suppl4.xlsx-PL20-Gene_refGene
Caption: Click here for additional data file
Genes (36): INPPL1, SEPTIN3, TMEM175, MOV10L1, ABT1, BRIX1, ADIRF, DCAF13, PTPRCAP, LRRN1, RINT1, ZBTB38, SLCO6A1, ITSN1, UBE2D1, KIAA0825, FIG4, LRRIQ3, PCK2, SVEP1, KCNQ3, NUP155, RHCE, HSPA5, OR4M2, MOCS1, BTBD16, PAXIP1, MAGEC1, PNN, GSDME, NIF3L1, BLTP3A, DUSP23, MYOM3, SPEF2

Column: advancesADV2021006654-suppl4.xlsx-PL21_PON_in_red-Gene_refGene
Caption: Click here for additional data file
Genes (376): RAB3D, OR5B3, ZNF33B, LIF, EPHB1, NWD1, METAP1D, CD200R1, MC4R, TTN, DISC1, PGR, JAM2, GOLGA4, PLEKHG3, ATG2B, ADCY1, NECTIN2, ATP7B, MRPL32, CEP112, TRIM21, LRRC7, NELL2, DCAF12L1, EEA1, PSG6, MCTP1, HORMAD1, MYO1E, CLN5, GPR161, RNASEH2C, IRF8, PLOD2, TRAK1, PBX4, TNRC18, COPS4, BPI, LRTM3, PARN, BCAM, SLC45A4, TAF7L, RALGAPA2, NPNT, TBX4, WFS1, CDH24, NLRC5, FSD1L, SYN3, HRCT1, BTG3, PPRC1, THEMIS, PLXNB3, S100A11, LMNA, LOXHD1, ARMC12, CCDC40, CCR5, CFAP57, IFI44L, ERBB3, COL28A1, PTPRK, MAMDC4, CDON, DPP8, GPR137B, PLEKHG1, E2F5, HERPUD2, CHKA, SMPDL3B, AGAP1, PLG, NASP, HYDIN, ARF5, EOMES, AASDH, SERPINA1, ESPNL, COG3, RB1CC1, AAGAB, HNRNPUL2, EIF2B4, SERPINI1, DENND5A, SERPINB13, SRSF12, ENDOD1, IRF2BP2, ACOD1, PTPN7, ZNF429, MGAT4C, PARM1, SETX, SLAIN1, KIAA1328, MAPK15, MNX1, RPRD2, C11orf91, ZNF804A, LPCAT2, ZNF451, UVRAG, FDFT1, GDPD5, COBL, NAGK, RBM27, STX11, ZNF729, DMXL1, KCND1, INTU, CFAP47, DMRTA2, LRIG3, NACA2, IL17RE, HS3ST5, CPA3, TNS3, CCDC86, SCNN1A, FILIP1, CWH43, BTBD2, AXIN2, PERM1, PIK3C2G, ZNF845, IFT70A, CROCC, ADAM9, CEP290, OBSL1, CHRNG, EEF2, BMS1, PCDHGB4, AHNAK2, JCAD, GLB1, ZC3H3, NRIP1, SLC24A3, FSCN2, MIDEAS, CAPNS1, FEZF2, ZC3HAV1, FAM170A, TRPV3, MYO15A, PPARGC1B, LRP1B, TCOF1, CNTNAP4, ADAMTS8, TMEM184A, MYLK, TROAP, DNAI7, EPHX2, RP1L1, VNN1, TXLNG, HEATR5B, TACC2, CHST13, MYL6, RPS6, ACAP1, CFAP92, DNASE2, ZNF514, HTT, METTL27, NCBP3, ZNF416, ADAM12, LDB3, TMEM63C, PPID, C3, ASB14, CLDN3, RBP3, UBE4A, VWA5B2, CFI, TTLL1, ARL13B, UTP15, ASPN, GLDC, ZNF77, GSN, MPV17L2, ANK3, SASH1, DSG1, FLT3LG, SCAF11, COX18, ACYP1, TMEM242, GPX8, RABEP1, ZDHHC5, USP1, FCN2, TTF2, CNOT1, PCSK5, NLE1, PABPC3, TASOR2, CLASRP, CPZ, AGRN, RPTN, TMCC1, FANCI, RNF135, AGBL2, ZNF479, VEPH1, ESYT3, NTN5, ATM, ZNF836, SEL1L, TNK2, MSH3, MYT1, RACK1, ROS1, EFCAB6, PPIL2, CAND2, NAALADL1, C3orf38, HINT2, SUFU, LRCH1, DNAAF9, CCSER1, PSKH2, DMXL2, SHPRH, LAMA1, CIDEA, H3-5, CALCOCO2, CHD5, ANTXR2, KCNH8, SORT1, SVEP1, TAF5L, STX12, ESYT1, SPMIP3, LPAR6, ZMYND12, GABRA6, LPGAT1, COL6A2, KMT2B, PPP2R2B, ADGRA1, EPAS1, ADPRHL1, ZFYVE26, MDFI, LMNTD1, SPRN, TEKT1, FGA, COMMD5, C10orf62, TEKT5, CYP2R1, PARP9, PTPRZ1, LRRIQ1, CNTN5, SLC7A8, VPS13A, MEF2A, NAA25, SEC22B, SUZ12, PRRC2C, TLR5, DLK2, COP1, ST8SIA6, ARL9, FHIP2B, PPHLN1, ARSJ, CCDC137, PODXL, RHOU, ZMYND19, KIF18A, CDH23, AGBL4, FCSK, RGS20, ZMAT1, NKX1-1, CHDH, ITGAM, LVRN, SON, CYP7B1, SPINK9, EMILIN2, TBX18, UBA6, PKD2L1, FAM186A, NEK1, NES, TLE6, ATXN3, PKD1L2, SPRR2E, ABCA8, NUDT16, ZNF728, ZNF232, CLHC1, PIGG, OTOG, HID1, MEAK7, CHST2, GATA3, CHKB, CBY3, ZNF875, CTSG, PDLIM5, ATN1, SUN1, TMEM43, RFWD3, ST18, TTC21B, PKD1, SMIM9, DCX, GDPD2, CKM, OCLN, MC1R, SLC38A7, MUC4, VIM, RUBCNL, ZSCAN32, PMS1

Column: advancesADV2021006654-suppl4.xlsx-PL22-Gene_refGene
Caption: Click here for additional data file
Genes (46): TRPM4, LLGL1, ZNF124, CRTC2, FKBP15, RERG, ABHD10, CSPG4, NEUROD1, FBN3, ITGAL, ATL3, RNF6, MCL1, RIN2, CRB1, POU6F1, CSDE1, MKI67, CIAO1, NGEF, KIAA0232, ITSN2, PLEKHM3, GPR78, RPUSD2, SNAPC2, PPP1R13B, RBM44, MGA, SLC7A2, CYP1B1, RPLP1, REST, PCDHB7, GOLGB1, SDF4, ZNF493, SLC25A29, SUSD4, IGSF21, RPRD1A, MRPL52, MCC, CES4A, RARA

Column: advancesADV2021006654-suppl4.xlsx-PL23-Gene_refGene
Caption: Click here for additional data file
Genes (193): BLZF1, DYNC2H1, SETX, FHL2, TNFRSF25, WFS1, TCHH, ECM1, ACADVL, LARP1, CTSL, LMO7, LOX, ARSA, IKBIP, GALNT2, PAPSS1, CCDC87, ZBTB38, TMEM214, TAGLN2, TAF1L, GORASP2, RIN3, ERAP1, CSF1, TMEM33, SRPRA, PTPRF, TNS3, OGG1, THAP9, MAP2K2, SCN9A, PID1, PNN, PLXNB2, COL6A3, RBM15B, CD248, MVP, TGM2, DHX8, CSPG4, KHSRP, SLC1A5, AP4E1, ATRNL1, VPS37C, SYNC, RRAS, ELL2, H1-2, MADCAM1, KDM5B, SLC27A3, MGAT1, NCOA7, CALR, SEC31A, BCL9L, CREB3, S100A13, FAT1, CNOT12, BTN3A3, THG1L, LAYN, MAN2A2, MRC2, CUZD1, CKAP4, PPP1R15A, EFEMP2, KIAA1755, ATP2B4, CDKN1A, PTK7, SCN7A, STMN1, MIDEAS, SPON2, AP1B1, RPUSD1, LSG1, LCOR, TLN1, FLNA, OPCML, ABCC11, EIF1, ICAM1, CDCA2, GOLM1, ATP8B3, PSMD7, ZRANB3, C1RL, XPC, HSPG2, SDC3, ALG11, GDF15, RAB3GAP1, CFAP44, PINK1, DDIT3, PQBP1, VWF, PIM2, ANKLE2, MEST, NADK, HNRNPH3, SLC8A1, MYL6B, IGFBP7, TRIO, SACK1D, TBC1D25, NEB, TRIP10, LRP10, MRPL50, IRF3, NFXL1, TMED5, CLSPN, GSDME, WNT9A, SPOCK1, COL6A2, OAF, COL4A2, KTN1, PLRG1, DNAH1, TSKU, ARHGAP23, ZNF469, RREB1, KIF4B, ZNF541, SLC45A3, LMNA, DISC1, ZNFX1, ITGB4, RBM6, SKIL, PTPN12, ZFP3, PVR, EDRF1, GMPPA, PITX1, NCOR2, BIRC2, SYDE1, HCFC1, ZNF808, OR4K5, SMG6, PRUNE2, MADD, ITGA5, THOP1, XIRP2, RHOBTB3, OGFR, PROSER1, LPAR1, FAN1, FLNB, ZNF423, KLHL26, HJURP, QRICH1, AHNAK, BTN1A1, SCAP, ALDH1B1, TFPI2, PCSK9, NUCLEOLIN, KLHL36, MOV10, SOCS3, ILK, PLEKHG2, C3, CENPF, NDUFB9
